Paper: PMC11448325
Gene lists read by software from the paper's tables and supplementary files (Rummagene). Names were converted to human gene symbols, whatever the organism studied; row order is not kept.

Column: fcae279_supplementary_data.docx-0-Supplementary_Table_1_1
Genes (5): C3, C4A, C5, C6, C7
